Paper: PMC4741615 (part 2 of 3)
Source: Rummagene, which extracts columns of genes from supplementary tables. Genes are given as human symbols even where the study used another organism, and not in the table's order.

Column: oncotarget-06-31413-s002.xlsx-2_CLIC1_FLAG_EVs-Gene_names
Caption: proteins from NT EVs, siCLIC1 EVs and CLIC1 FLAG EVs, respectively (Fig. S10A and **Supplementary Table 1**)
Genes (2194): A2M, AARS1, ABCA1, ABCB6, ABCC1, ABCC4, ABCE1, ABCF2, ABCF3, ABHD14B, ABI1, ABI2, ABI3BP, ABR, ACACA, ACAD9, ACADM, ACADSB, ACADVL, ACAT1, ACLY, ACO2, ACOT13, ACOT7, ACOT9, ACP2, ACSL1, ACSL3, ACSL4, ACTG1, ACTL6A, ACTN1, ACTN4, ACTR10, ACTR1B, ACTR2, ACTR3, ACVR1, ACYP1, ADAM10, ADAM12, ADAM17, ADAM9, ADAMTS5, ADAMTSL1, ADCY8, ADD1, ADD3, ADGRG1, ADH5, ADK, ADRA1B, ADRM1, ADSL, ADSS2, AFDN, AFG2A, AGAP3, AGL, AGRN, AHCY, AHCYL1, AHNAK, AHNAK2, AHSA1, AIDA, AIFM2, AIMP1, AIMP2, AIP, AK1, AK4, AKAP12, AKAP9, AKR1A1, AKR1B1, AKR1C2, AKR1D1, AKR7A2, AKT1, AKT2, ALAD, ALCAM, ALDH18A1, ALDH1A3, ALDH1B1, ALDH1L2, ALDH2, ALDH3A2, ALDH3B1, ALDH6A1, ALDH9A1, ALDOA, ALDOC, AMPD2, ANGPTL2, ANGPTL4, ANKFY1, ANKIB1, ANO6, ANTXR1, ANTXR2, ANXA1, ANXA11, ANXA4, ANXA5, ANXA6, ANXA7, AP1B1, AP1G1, AP1M1, AP1S1, AP2A1, AP2A2, AP2B1, AP2M1, AP2S1, AP3B1, AP3M1, AP3S1, APEH, APMAP, APOB, APOE, APOL2, APP, APPL2, APRT, AQR, ARAF, ARCN1, ARF4, ARF5, ARF6, ARFGEF1, ARFGEF2, ARFIP1, ARFIP2, ARFRP1, ARHGAP1, ARHGAP17, ARHGDIA, ARHGEF1, ARHGEF10, ARHGEF2, ARL1, ARL15, ARL2, ARL3, ARL6, ARL6IP5, ARL8A, ARL8B, ARMC9, ARMCX3, ARPC1A, ARPC1B, ARPC2, ARPC3, ARPC5, ARPC5L, ARRDC1, ASCC3, ASL, ASNS, ASS1, ATG3, ATG5, ATG7, ATIC, ATL3, ATOX1, ATP11B, ATP11C, ATP12A, ATP13A3, ATP1A1, ATP1B1, ATP1B3, ATP2B1, ATP2B3, ATP2B4, ATP5F1A, ATP5F1B, ATP5PO, ATP6AP2, ATP6V0A1, ATP6V0D1, ATP6V1A, ATP6V1B2, ATP6V1E1, ATP6V1G1, ATP6V1H, ATP7A, ATP9A, ATRN, ATXN2, ATXN2L, AXL, B2M, B3GAT3, B4GALT1, BABAM1, BAG2, BAG3, BAG5, BAIAP2, BANF1, BASP1, BCAP31, BCHE, BDH2, BDKRB2, BID, BIRC6, BLMH, BLVRA, BLVRB, BMP1, BMPR2, BOLA2, BPGM, BPNT2, BRIX1, BRK1, BSG, BST2, BTN2A1, BTN3A1, BTN3A2, BTN3A3, BUB3, BYSL, BZW1, C12orf57, C1QTNF3, C1R, C1S, C3, C5AR1, CA12, CA9, CAB39, CACNA1D, CACNA2D1, CACNG8, CAD, CADM1, CALU, CAMK2D, CAND1, CANX, CAP1, CAPG, CAPN1, CAPN2, CAPN5, CAPN7, CAPNS1, CAPZA1, CAPZA2, CAPZB, CARHSP1, CARM1, CARS1, CASK, CASP3, CASP6, CAT, CAV1, CAVIN1, CAVIN3, CBR1, CBR3, CC2D1A, CC2D1B, CCAR2, CCDC22, CCDC93, CCM2, CCNY, CCNYL1, CCR1, CCRL2, CCT2, CCT3, CCT4, CCT5, CCT6A, CCT7, CCT8, CD109, CD151, CD276, CD2AP, CD320, CD33, CD44, CD46, CD47, CD53, CD58, CD59, CD63, CD70, CD74, CD81, CD82, CD9, CD99, CD99L2, CDC23, CDC37, CDC42, CDC42BPA, CDC42BPB, CDC50A, CDH11, CDH13, CDH2, CDH4, CDK1, CDK4, CDK5, CDK5RAP3, CDK9, CELSR1, CEMIP, CEMIP2, CEP55, CFAP47, CFB, CFH, CFL1, CFL2, CHI3L1, CHIC2, CHM, CHMP1A, CHMP1B, CHMP2A, CHMP2B, CHMP3, CHMP4A, CHMP4B, CHMP5, CHMP6, CHUK, CIAO1, CLCN3, CLDND1, CLEC11A, CLIC1, CLIC4, CLMP, CLPP, CLPX, CLSTN1, CLTA, CLTB, CLTC, CLTCL1, CLU, CMAS, CMPK1, CMTM6, CNDP2, CNNM3, CNNM4, CNOT1, CNOT10, CNOT7, CNOT8, CNOT9, CNP, COASY, COG1, COG2, COG3, COG4, COG5, COG6, COG7, COG8, COL12A1, COL1A2, COL5A1, COL6A1, COL6A2, COL6A3, COLGALT1, COMMD2, COMMD3, COMMD5, COMMD7, COMMD9, COMT, COPA, COPB1, COPB2, COPE, COPG1, COPG2, COPS3, COPS4, COPS5, COPS6, COPZ1, CORO1B, CORO1C, COTL1, CPD, CPNE1, CPNE2, CPNE3, CPQ, CPSF1, CPSF7, CPT2, CRABP2, CRKL, CRTAP, CRYZ, CS, CSDE1, CSE1L, CSF3, CSK, CSMD2, CSNK1A1, CSNK1G1, CSNK1G2, CSNK1G3, CSPG4, CSRP1, CST3, CSTB, CTBP1, CTBP2, CTDSP1, CTH, CTNNA1, CTNNA2, CTNNAL1, CTNNB1, CTNND1, CTPS1, CTSA, CTSB, CTSD, CTSF, CTTN, CUL1, CUL2, CUL3, CUL4A, CUL4B, CXADR, CYB5R3, CYBRD1, CYFIP1, CYFIP2, CYRIB, CYSTM1, DAAM1, DAG1, DAGLB, DBI, DBNL, DCBLD2, DCC, DCTD, DCTN2, DCTN3, DCUN1D3, DCXR, DDAH1, DDAH2, DDB1, DDR2, DDX1, DDX17, DDX21, DDX41, DDX5, DDX6, DECR1, DENND4A, DHRS7, DHX15, DHX16, DHX30, DHX40, DHX9, DIAPH2, DIP2A, DIP2B, DIP2C, DIS3, DKC1, DLD, DLG1, DLG5, DNAAF5, DNAH8, DNAJA1, DNAJA2, DNAJB1, DNAJB11, DNAJB2, DNAJB4, DNAJB6, DNAJC10, DNAJC13, DNAJC5, DNAJC7, DNAJC9, DNASE1L1, DNM1L, DNM2, DNPEP, DOCK5, DOCK7, DOCK9, DPP3, DPP4, DPP7, DPP9, DPYSL2, DPYSL3, DRG2, DSG2, DST, DSTN, DTNA, DTYMK, DUSP3, DYNC1H1, DYNC1I2, DYNC1LI1, DYNC1LI2, DYNC2H1, DYNLL1, DYNLT3, EARS2, EBNA1BP2, ECE1, ECH1, ECM1, ECPAS, EDC4, EDF1, EDIL3, EDNRA, EEF1B2, EEF1D, EEF1E1, EEF1G, EEF2, EFNB2, EFR3A, EFR3B, EFTUD2, EGFR, EHBP1L1, EHD1, EHD2, EHD3, EHD4, EIF2A, EIF2AK2, EIF2B4, EIF2B5, EIF2S1, EIF2S2, EIF3A, EIF3B, EIF3D, EIF3E, EIF3F, EIF3I, EIF3M, EIF4A1, EIF4A3, EIF4B, EIF4E, EIF4G2, EIF4G3, EIF4H, EIF5, EIF6, ELAVL1, ELMO1, ELOB, ELOC, ELP1, ELP2, ELP3, EMD, EMG1, ENG, ENO1, ENO2, ENPP1, EPB41, EPB41L1, EPB41L2, EPB41L5, EPHA2, EPHA4, EPHB1, EPHB2, EPHB4, EPHX1, EPN2, EPRS1, ERBIN, ERCC2, EREG, ERGIC1, ERGIC2, ERP44, ESD, ESYT1, ESYT2, ETF1, ETFA, ETFB, ETHE1, EVA1A, EVA1B, EVI2B, EXOC1, EXOC2, EXOC3, EXOC4, EXOC5, EXOC6B, EXOC7, EXOC8, EXOSC10, EXOSC6, EXTL2, EZR, F11R, F2RL1, F3, FAM120A, FAM120C, FAM234A, FAM3C, FAM91A1, FAP, FARP1, FARP2, FARSA, FARSB, FAS, FASN, FASTKD4, FAT1, FAT4, FBL, FBLL1, FBLN1, FBN1, FBXO22, FBXO45, FDPS, FDXR, FEN1, FERMT2, FERMT3, FH, FHOD1, FIS1, FJX1, FKBP10, FKBP4, FLII, FLNA, FLNB, FLNC, FLOT1, FLOT2, FLRT2, FLVCR1, FMNL2, FMNL3, FN1, FN3KRP, FRMD8, FSCN1, FTH1, FUBP3, FUCA2, FXR1, FXR2, FYN, FZD6, G3BP1, G3BP2, G6PD, GABARAP, GABARAPL1, GABARAPL2, GAK, GALE, GALK1, GALM, GALNT2, GANAB, GAP43, GAPDH, GAR1, GART, GBA1, GBE1, GBF1, GCDH, GCLM, GCN1, GDAP2, GDF15, GDI1, GDI2, GET3, GET4, GFM1, GFPT1, GFPT2, GFUS, GGH, GGT5, GGT7, GHDC, GIPC1, GJA1, GLA, GLB1, GLG1, GLIPR2, GLO1, GLRX, GLRX3, GLTP, GMDS, GMFB, GMPPA, GMPPB, GMPS, GNA11, GNA12, GNA13, GNAI1, GNAI2, GNAI3, GNAQ, GNAS, GNB1, GNB2, GNB4, GNE, GNG10, GNG11, GNG12, GNG2, GNG5, GNPDA1, GNPDA2, GNS, GOLGA2, GOLGA7, GOLM1, GOLPH3, GOLT1B, GORASP2, GOSR1, GOSR2, GOT1, GPC1, GPC6, GPHN, GPI, GPNMB, GPR107, GPR108, GPR176, GPR39, GPRIN1, GPS1, GPT2, GPX1, GPX4, GRB10, GRB2, GRHPR, GRIP1, GSDMD, GSDME, GSN, GSR, GSS, GSTK1, GSTM2, GSTO1, GSTP1, GSTZ1, GTF3C4, GTPBP2, GYS1, H1-0, H1-1, H1-10, H1-2, H1-3, H1-4, H1-5, H2AC21, H2AX, H3-7, H3C15, H4C1, HADH, HADHA, HADHB, HAGH, HAPLN3, HBS1L, HDAC2, HDAC6, HDLBP, HEBP1, HECTD3, HEG1, HERC1, HERC2, HERC4, HEXA, HEXB, HGF, HGS, HINT1, HINT3, HK1, HK2, HLA-A, HLA-B, HLA-C, HLA-DPA1, HLA-DPB1, HLA-DRA, HLA-DRB1, HLA-F, HMGA1, HMGCL, HNRNPA0, HNRNPA2B1, HNRNPA3, HNRNPC, HNRNPD, HNRNPDL, HNRNPF, HNRNPH1, HNRNPH2, HNRNPH3, HNRNPK, HNRNPL, HNRNPLL, HNRNPM, HNRNPU, HNRNPUL1, HPRT1, HRAS, HRH1, HSBP1, HSD17B10, HSD17B4, HSP90AA1, HSP90AB1, HSP90B1, HSPA13, HSPA2, HSPA4, HSPA4L, HSPA5, HSPA8, HSPA9, HSPB1, HSPB8, HSPD1, HSPE1, HSPG2, HSPH1, HTRA1, HTT, HUWE1, HYCC1, HYOU1, IARS1, IARS2, ICAM1, IDE, IDH1, IDH2, IDH3A, IDH3B, IDH3G, IFI16, IFNAR1, IFNGR1, IGF1R, IGF2BP2, IGF2BP3, IGF2R, IGFBP3, IGSF3, IGSF8, IKBKB, IKBKG, IL10RB, IL13RA1, IL17RA, IL1RAP, IL6, IL6ST, ILF2, ILK, IMPDH2, INHBE, INPP5A, INPP5K, INSR, IPO11, IPO4, IPO5, IPO7, IPO8, IPO9, IQGAP1, IQGAP3, IRAK1, ISG15, IST1, ITCH, ITFG1, ITGA1, ITGA2, ITGA3, ITGA4, ITGA5, ITGA7, ITGAV, ITGB1, ITGB1BP1, ITGB3, ITGB5, ITM2B, ITM2C, ITPA, IVD, JAK1, JAK2, JAM2, JAM3, KARS1, KCNMA1, KCNN4, KDM2B, KHDRBS1, KHSRP, KIAA0319L, KIDINS220, KIF13B, KIF23, KIF5B, KIF5C, KIFBP, KIRREL1, KLC1, KLC2, KLHL22, KMT2A, KPNA1, KPNA2, KPNA3, KPNA4, KPNB1, KRAS, KRIT1, KYNU, L3HYPDH, LAMA4, LAMA5, LAMB1, LAMB2, LAMC1, LAMP1, LAMP2, LAMTOR1, LAMTOR2, LAMTOR5, LANCL1, LAP3, LARS1, LASP1, LDHA, LDHB, LDLR, LDLRAP1, LGALS1, LGALS3, LGALS3BP, LGALS8, LHFPL2, LIMS1, LIN7C, LIPE, LLGL1, LMAN1, LMAN2, LMNA, LNPEP, LONP1, LOX, LOXL1, LOXL2, LPAR1, LPCAT1, LRIG1, LRP1, LRPAP1, LRPPRC, LRRC1, LRRC15, LRRC47, LRRC57, LRRC59, LRRC7, LRRC8A, LRRC8E, LRRN4CL, LRSAM1, LSM6, LSS, LTBP1, LTN1, LUC7L2, LYN, LYPLA1, LYPLA2, M6PR, MACROH2A1, MAGEA1, MAGEC1, MAGED2, MAMDC2, MAN1A1, MAN2A1, MAN2B1, MAN2C1, MANBA, MAP1A, MAP1B, MAP1S, MAP2K1, MAP2K2, MAP4, MAPK1, MAPK3, MAPKAP1, MAPKAPK3, MAPRE1, MAPRE2, MARCKS, MARK2, MAT2A, MAT2B, MATR3, MBLAC2, MCAM, MCM2, MCM3, MCM4, MCM5, MCM6, MCM7, MCTS1, MDH1, MDH2, ME2, MEAK7, MEGF8, MET, METRNL, MFAP2, MFAP4, MFGE8, MFSD1, MFSD2A, MGAT1, MGLL, MGRN1, MICA, MICALL1, MIEN1, MIF, MINK1, MITD1, MKRN2, MLST8, MME, MMP14, MMP2, MMS19, MOB3C, MOCS3, MON2, MOV10, MOXD1, MPP1, MPP2, MPST, MPZL1, MRC2, MROH1, MRPL13, MRPL19, MRPL39, MRTO4, MSH2, MSN, MSRA, MSTO1, MTHFD1, MTHFD1L, MTHFD2, MTOR, MTPN, MVB12A, MVD, MVP, MXRA7, MYBBP1A, MYCBP2, MYEF2, MYG1, MYH9, MYL6, MYO10, MYO1B, MYO1C, MYO1D, MYO1E, MYO5A, MYO9B, MYOF, NAA15, NAA50, NADK2, NAGK, NAGLU, NAMPT, NANS, NAP1L1, NAPA, NAPG, NCAM1, NCAM2, NCAPD2, NCAPG, NCBP1, NCDN, NCK1, NCKAP1, NCS1, NCSTN, NDRG1, NDRG3, NDUFS2, NDUFS3, NECTIN2, NECTIN3, NEDD4, NEDD4L, NEO1, NEU1, NF1, NF2, NFASC, NFKB2, NHERF1, NHS, NIBAN1, NIBAN2, NID2, NIF3L1, NIPSNAP1, NIPSNAP2, NIT2, NLGN2, NME1, NMT1, NNMT, NOB1, NOC4L, NONO, NOP2, NOP56, NOP58, NOTCH1, NOTCH2, NPC1, NPLOC4, NPM1, NPR2, NPTN, NQO1, NRAS, NRG1, NRP1, NRP2, NSDHL, NSF, NSFL1C, NSUN2, NT5DC2, NT5E, NTMT1, NTNG1, NUCB1, NUDC, NUDT5, NUMB, NUMBL, NUP205, NUP93, NUTF2, NXF1, OAS3, OAT, OBSCN, OCIAD1, OCRL, OGFR, OGT, OLA1, OSBP, OSTF1, OTUB1, OXCT1, OXSR1, P2RX4, P2RX7, P3H1, P3H3, P4HA1, P4HA2, P4HB, PA2G4, PABPC4, PACSIN2, PACSIN3, PAFAH1B1, PAFAH1B3, PAG1, PAICS, PAK2, PAK4, PALS1, PAM, PAMR1, PANK4, PANX1, PAPPA, PAPPA2, PAPSS1, PAPSS2, PARK7, PARN, PARP4, PARVA, PARVB, PATL1, PC, PCBP1, PCBP2, PCDH7, PCDH9, PCDHB16, PCDHGC3, PCID2, PCK2, PCM1, PCMT1, PCOLCE, PCOLCE2, PCYOX1, PCYT2, PDCD10, PDCD1LG2, PDCD6, PDCD6IP, PDE8A, PDGFC, PDGFRB, PDHA1, PDHB, PDIA3, PDIA6, PDLIM5, PDXDC1, PDXK, PEA15, PEBP1, PEF1, PELO, PEPD, PES1, PFAS, PFDN2, PFDN5, PFKL, PFKM, PFKP, PFN1, PFN2, PGAM1, PGAM5, PGD, PGK1, PGLS, PGM1, PGM3, PGPEP1, PGRMC1, PGRMC2, PHACTR4, PHGDH, PHKA2, PHLDA1, PHLDA3, PI4K2A, PI4KA, PIK3C2A, PIK3R4, PIN1, PIN4, PIP4K2A, PIP4K2B, PIP4K2C, PIP5K1A, PIP5K1C, PIR, PITPNA, PITPNB, PITRM1, PKM, PKP4, PLAA, PLAU, PLAUR, PLBD2, PLCB1, PLCB3, PLCD1, PLCD3, PLD1, PLD3, PLEC, PLEKHB2, PLEKHF1, PLEKHO2, PLIN3, PLOD1, PLOD2, PLOD3, PLPP3, PLS3, PLSCR3, PLTP, PLXNA1, PLXNA2, PLXNA3, PLXNA4, PLXNB2, PLXNB3, PMPCA, PMPCB, PMVK, PNPO, POLR1A, POLR1C, POLR2B, POLR2C, POLR2H, POP1, POR, PPA1, PPA2, PPAT, PPFIBP1, PPIA, PPIB, PPIH, PPOX, PPP1CA, PPP1CB, PPP1CC, PPP1R16A, PPP2CA, PPP2CB, PPP2R1A, PPP2R2A, PPP2R5E, PPP6C, PPP6R3, PPT1, PRCP, PRDX1, PRDX2, PRDX4, PRDX5, PRDX6, PRKAA1, PRKAB1, PRKAG1, PRKAG2, PRKAR1A, PRKAR2A, PRKAR2B, PRKCA, PRKCSH, PRKDC, PRKG1, PRMT1, PRMT5, PRNP, PROCR, PRPF19, PRPF31, PRPF4, PRPF6, PRPF8, PRPS1, PRPS2, PRPSAP1, PRPSAP2, PRRC1, PRSS23, PSAP, PSAT1, PSD3, PSEN1, PSMA1, PSMA2, PSMA3, PSMA4, PSMA5, PSMA6, PSMA7, PSMB1, PSMB10, PSMB2, PSMB3, PSMB4, PSMB5, PSMB6, PSMB7, PSMB8, PSMB9, PSMC1, PSMC2, PSMC3, PSMC4, PSMC5, PSMC6, PSMD1, PSMD10, PSMD11, PSMD12, PSMD13, PSMD14, PSMD2, PSMD3, PSMD4, PSMD5, PSMD6, PSMD7, PSMD8, PSMD9, PSME1, PSME2, PSME3, PSME4, PTAR1, PTBP1, PTGES2, PTGES3, PTGFRN, PTGR3, PTK7, PTP4A2, PTPN1, PTPN11, PTPN12, PTPN23, PTPRA, PTPRE, PTPRG, PTPRJ, PTPRK, PTPRM, PTTG1IP, PTX3, PUS1, PVR, PXN, PYCR1, PYCR2, PYCR3, PYGB, QDPR, QSOX1, QSOX2, QTRT1, QTRT2, RAB10, RAB11B, RAB12, RAB13, RAB14, RAB18, RAB1A, RAB20, RAB21, RAB22A, RAB23, RAB27A, RAB27B, RAB31, RAB32, RAB34, RAB35, RAB39B, RAB3D, RAB3GAP2, RAB4B, RAB5A, RAB5B, RAB5C, RAB6A, RAB7A, RAB8A, RAB8B, RAB9A, RABAC1, RABEP2, RABL3, RAC2, RACGAP1, RACK1, RAD23B, RAD50, RAE1, RAF1, RAI14, RALA, RALB, RALY, RAN, RANBP1, RANGAP1, RAP1A, RAP1B, RAP1GDS1, RAP2A, RAP2B, RARS1, RASA3, RBM14, RBM39, RCC1, RCC2, RCL1, RCN1, RCN2, RDH11, RDH14, RDX, RECQL, REEP5, RELA, RELCH, RELL1, RENBP, REPIN1, RER1, RFTN1, RFTN2, RGS17, RGS20, RHBDF1, RHBDF2, RHEB, RHOA, RHOB, RHOC, RHOG, RHOQ, RIC8A, RICTOR, RIN1, RIPOR1, RIT1, RND3, RNF11, RNF128, RNF213, RNH1, RO60, ROBO1, ROCK1, RP2, RPA1, RPA2, RPF2, RPL10A, RPL11, RPL12, RPL13, RPL13A, RPL14, RPL15, RPL17, RPL18, RPL18A, RPL19, RPL21, RPL23, RPL23A, RPL24, RPL26, RPL27, RPL27A, RPL28, RPL29, RPL3, RPL30, RPL32, RPL34, RPL35, RPL35A, RPL36, RPL37A, RPL38, RPL4, RPL5, RPL6, RPL7, RPL7A, RPL8, RPL9, RPLP2, RPN1, RPS10, RPS11, RPS12, RPS13, RPS14, RPS15, RPS15A, RPS16, RPS18, RPS19, RPS2, RPS20, RPS23, RPS24, RPS25, RPS27, RPS27A, RPS27L, RPS28, RPS3, RPS3A, RPS4X, RPS5, RPS6, RPS6KA3, RPS7, RPS8, RPS9, RRAD, RRAS, RRAS2, RRBP1, RRM1, RRM2B, RRP12, RSL1D1, RSPRY1, RSU1, RTCA, RTCB, RTN1, RTN4, RTRAF, RUFY1, RUVBL1, RUVBL2, S100A10, S100A11, S100A13, S100A16, S100A6, S1PR3, SACM1L, SAE1, SAFB2, SAMHD1, SAP18, SAR1A, SARM1, SBDS, SCAMP1, SCAMP2, SCAMP3, SCAMP4, SCARB1, SCARB2, SCCPDH, SCPEP1, SCRIB, SCRN1, SDC1, SDC2, SDC4, SDCBP, SDF2, SDHA, SDSL, SEC13, SEC16A, SEC22B, SEC23A, SEC23B, SEC24A, SEC24C, SEC24D, SEC31A, SEMA3C, SEMA5A, SEMA7A, SERF2, SERINC1, SERINC3, SERPINB1, SERPINB6, SERPINB8, SERPINE1, SERPINE2, SERPINH1, SEZ6L2, SF3B1, SF3B2, SF3B3, SFN, SFPQ, SH3BGRL, SH3BGRL3, SH3BP4, SH3GL1, SH3GLB1, SH3KBP1, SHMT2, SHPK, SIGLEC15, SKIC8, SKP1, SLC11A2, SLC12A2, SLC12A4, SLC12A9, SLC16A1, SLC16A2, SLC16A3, SLC16A7, SLC19A1, SLC1A1, SLC1A3, SLC1A4, SLC1A5, SLC20A1, SLC20A2, SLC22A23, SLC22A4, SLC26A2, SLC26A6, SLC29A1, SLC2A1, SLC30A1, SLC30A7, SLC35B2, SLC35F6, SLC38A1, SLC38A2, SLC39A10, SLC39A14, SLC39A6, SLC3A2, SLC43A3, SLC44A1, SLC4A2, SLC4A7, SLC5A3, SLC5A6, SLC6A15, SLC6A6, SLC6A8, SLC6A9, SLC7A1, SLC7A11, SLC7A5, SLC7A6, SLC9A1, SLC9A6, SLCO4A1, SLFN5, SLIRP, SLITRK2, SLITRK5, SLK, SMARCC2, SMC2, SMC4, SMOC1, SMPD1, SMPDL3B, SMS, SNAP23, SNAP29, SND1, SNF8, SNRNP200, SNRPA1, SNRPC, SNRPD1, SNRPD2, SNTB1, SNTB2, SNX1, SNX17, SNX18, SNX2, SNX27, SNX3, SNX33, SNX6, SNX9, SOD1, SOD2, SORD, SPARC, SPART, SPAST, SPPL2B, SPR, SPRY2, SPRYD7, SPTAN1, SPTBN1, SQOR, SQSTM1, SRC, SRGAP1, SRGAP2, SRGN, SRI, SRM, SRP14, SRP54, SRP68, SRP72, SRPRA, SRPX, SRPX2, SRRT, SRSF1, SSBP1, SSC5D, ST3GAL1, STAM, STAM2, STAMBP, STAT1, STAT2, STAT3, STC1, STEAP1, STEAP2, STEAP3, STIP1, STK10, STK24, STK26, STMN1, STOM, STRAP, STUB1, STX12, STX2, STX4, STX7, STX8, STXBP1, STXBP6, SUCLG1, SUCLG2, SURF4, SV2A, SVIP, SYMPK, SYNCRIP, SYPL1, SYT11, SYTL2, SYTL4, TAGLN2, TALDO1, TANC1, TAOK1, TAOK3, TARDBP, TARS1, TARS2, TAX1BP3, TBC1D10A, TBC1D10B, TBC1D15, TBC1D8B, TBC1D9B, TBCA, TBCB, TBCD, TBXA2R, TCAF1, TCAF2, TCP1, TECPR1, TELO2, TENM1, TENM4, TEP1, TFG, TFPI, TFRC, TGFB1, TGFBI, TGFBR2, TGM2, TGOLN2, THBS2, THBS3, THUMPD3, TIMM50, TIMP1, TIMP2, TIMP3, TJP2, TKT, TLN1, TM9SF2, TM9SF3, TM9SF4, TMBIM1, TMED10, TMED2, TMED4, TMED9, TMEM100, TMEM106B, TMEM109, TMEM119, TMEM132A, TMEM237, TMEM51, TMEM63B, TMEM87A, TMEM9, TMEM9B, TMSB10, TNC, TNFAIP2, TNFRSF10B, TNFSF9, TNPO1, TNPO2, TNPO3, TNS2, TOLLIP, TOM1, TOM1L1, TOM1L2, TOMM70, TOP1, TOR1A, TOR1B, TP53RK, TPBG, TPCN1, TPD52L2, TPI1, TPM3, TPM4, TPP1, TPT1, TRAPPC11, TRAPPC2L, TRAPPC3, TRAPPC8, TREM1, TRIM25, TRIM28, TRIM32, TRIM47, TRIO, TRIOBP, TRIP11, TRIP13, TRMT10C, TRMT61A, TSG101, TSLIG3A, TSLIG3B, TSN, TSNAX, TSPAN14, TSPAN3, TSPAN4, TSPAN5, TSPAN6, TSPAN9, TTC27, TTC7A, TTC7B, TTLL12, TTN, TTYH3, TUBA4A, TUBB, TUBB3, TUBB4B, TUBB6, TUBGCP2, TUBGCP3, TUBGCP4, TUBGCP5, TUBGCP6, TUFM, TULP3, TWF1, TWF2, TXN, TXNDC17, TXNIP, TXNL1, TXNRD1, TYK2, UAP1, UAP1L1, UBA1, UBA2, UBA5, UBA6, UBA7, UBE2L3, UBE2M, UBE2Z, UBE3C, UBL3, UBR4, UBTD1, UBTD2, UBXN1, UBXN6, UCHL1, UCHL3, UEVLD, UFL1, UFM1, UGDH, UGGT1, UGGT2, UGP2, UMPS, UNC45A, UNC5B, UPF1, USO1, USP14, USP24, USP47, USP5, USP6NL, USP7, USP8, UTRN, UXS1, VAC14, VAMP2, VAMP3, VAMP5, VAMP7, VANGL1, VARS1, VAT1, VAT1L, VCAN, VCL, VCP, VCPIP1, VEPH1, VGF, VIM, VLDLR, VNN1, VPS11, VPS16, VPS18, VPS25, VPS26A, VPS28, VPS29, VPS35, VPS35L, VPS36, VPS37B, VPS37C, VPS45, VPS4A, VPS4B, VPS51, VTA1, VTI1A, VTI1B, WARS1, WASF2, WASHC4, WASHC5, WASL, WBP2, WDFY1, WDR1, WDR11, WDR26, WDR37, WDR44, WDR48, WDR6, WDR77, WDR82, WDR87, WNT5A, WWP2, XIAP, XPNPEP1, XPO1, XPO5, XPO7, XPOT, XRCC5, XRCC6, YARS1, YBX1, YES1, YIF1A, YIPF3, YIPF5, YIPF6, YKT6, YWHAB, YWHAE, YWHAG, YWHAH, YWHAQ, YWHAZ, ZC3HAV1, ZDHHC14, ZDHHC20, ZDHHC5, ZFPL1, ZYX, ZZEF1
